Paper: PMC8157653
Source: Rummagene, which extracts columns of genes from supplementary tables. Genes are given as human symbols even where the study used another organism, and not in the table's order.

Column: 13578_2021_613_MOESM8_ESM.xlsx-Table_S7-Unnamed_1
Caption: molecule (CD1E) were also highly expressed in this cluster (Fig. 7c and Additional file **8**)  Additional file 8: Table S7. List of differential genes in subtypes of dendritic cells
Genes (810): A2M, ABCA1, ABCA6, ABCC3, ACADSB, ACE, ACOT7, ACP5, ACP6, ACSL1, ACTA2, ACTN1, ADAM19, ADM, AFDN, AFF3, AGPAT1, AHI1, AIM2, AKR1C3, ALDH1A1, ALOX15, ALOX5, ALOX5AP, AMFR, ANKRD50, ANPEP, ANXA6, AP1S3, AP3M2, APBA1, APOBEC3B, APOL1, APOL2, APOL3, AR, ARHGAP10, ARHGAP20, ARHGAP24, ARHGEF12, ARHGEF35, ARHGEF40, ARHGEF5, ASAP1, ASB2, ASCL2, ASGR2, ATL1, ATP1B1, ATP6V0A1, B4GALT4, BATF3, BCAS4, BCAT1, BCL2, BCL2A1, BCL2L11, BCL2L14, BCL6, BEND3, BEND5, BICDL1, BIK, BIRC3, BLNK, BMERB1, BTBD19, BTLA, BTN1A1, C10orf105, C12orf75, C19orf33, C1orf115, C1orf21, C1orf54, C2, C3orf52, C5AR1, C5orf63, CA2, CACNA2D3, CACNA2D4, CADM1, CALCRL, CAMK1, CAMK2D, CARD10, CARD16, CARM1, CARMIL1, CARMIL2, CASP1, CASP4, CAVIN3, CCDC122, CCDC126, CCDC127, CCDC50, CCDC74A, CCL3L3, CCL5, CCND1, CCND2, CCNG2, CCPG1, CCR1, CCR2, CCR5, CCR9, CCSER1, CD109, CD180, CD1A, CD1B, CD1C, CD1E, CD2, CD200, CD207, CD244, CD247, CD27, CD300A, CD300E, CD300LB, CD300LF, CD302, CD33, CD38, CD3D, CD3E, CD3G, CD40, CD52, CD59, CD82, CD8A, CD8B, CD93, CD96, CDH2, CDKL5, CDKN1A, CDKN2C, CEBPA, CEP70, CFAP20DC, CFAP263, CFI, CFP, CGREF1, CHD6, CHRNB4, CHST11, CHST2, CIB2, CIDEB, CKS2, CLASP2, CLCN1, CLCN4, CLEC10A, CLEC1A, CLEC4A, CLEC4C, CLEC4F, CLEC9A, CLIC3, CLMN, CLNK, CLSTN2, CMPK2, CNFN, CNR2, COL4A4, COL6A1, COL9A3, COLEC12, COMTD1, CORO7, COXFA4L3, CPED1, CPNE3, CPVL, CREB3L2, CREB5, CRTAM, CSF1R, CSNK1E, CSRP1, CSTA, CTNND1, CTSH, CX3CR1, CXCL3, CXCR3, CXCR6, CYB5R3, CYBRD1, CYFIP2, CYP27A1, CYP2E1, CYSLTR1, CYYR1, DAAM1, DACT1, DAPK2, DAXX, DBN1, DDX60, DENND1B, DENND2B, DEPTOR, DGAT2, DHRS9, DIPK2A, DLGAP4, DMC1, DMD, DNASE1L3, DOCK9, DOK2, DPP4, DPYD, DSC2, DSTN, DTNA, DUSP14, DUSP18, DUSP22, DUSP4, DYSF, E2F5, EAF2, ECE1, EEIG1, EGLN3, EGR2, EHF, EIF4E3, ENHO, ENO4, ENOX1, ENPP1, ENPP3, ENPP4, ENSA, EPB41L5, EPCAM, EPS8, EPS8L2, ERAP2, ERC2, ERICH5, ERMP1, ESAM, ETS2, ETV5, EXPH5, F13A1, FAAH, FAH, FAM114A1, FAM169A, FAM3B, FAM43A, FAM53C, FAR2, FARP2, FARS2, FASTKD5, FBN1, FBXO17, FBXO25, FBXO27, FBXO31, FCER1A, FCER1G, FCGR2A, FCGR2B, FCN1, FCRL6, FCRLB, FECH, FFAR4, FGD6, FGL2, FILIP1L, FKBP14, FKBP1B, FLNB, FLT3, FMNL2, FN1, FNBP1, FNIP2, FOXB1, FPR3, FRMD4A, FRMD4B, FUCA1, FUT8, FYB1, FZD3, GABARAPL1, GAGE2A, GAPT, GATM, GBP1, GBP3, GBP4, GCHFR, GCLC, GCSAM, GDF7, GDPD5, GFOD1, GIMAP4, GINM1, GMCL1, GMPR, GNAO1, GNAZ, GNG7, GOLGA8B, GPER1, GPR161, GPR171, GPR183, GPR31, GPT2, GRAMD2A, GRAP2, GRHL1, GRIP1, GSPT2, GYPC, GZMA, GZMH, GZMK, GZMM, H2BC12, H2BC5, HACD2, HBEGF, HCST, HDAC11, HGF, HLA-B, HLA-DOB, HMOX1, HNMT, HPGDS, HPS4, HS3ST1, HSH2D, HSPA6, HTR3A, ICAM2, ICAM3, ICOSLG, ID2, ID3, IDO1, IDO2, IER3, IFI30, IFI44L, IFI6, IFIT3, IFITM2, IFITM3, IFT20, IGSF21, IGSF6, IKZF3, IL13RA1, IL18, IL19, IL1B, IL1R1, IL1R2, IL32, INPP5D, IQCE, IRAK2, IRAK3, IRF4, IRF8, ISG20, ITGAL, ITGAM, ITK, ITPRIPL1, JAML, KATNA1, KCND3, KCNE3, KCNJ2, KCNK15, KCNK6, KCNN4, KIAA1958, KIF16B, KIF2A, KIFC1, KLF2, KLF9, KLHDC7B, KLHL27, KLRB1, KLRD1, KLRG1, KRT18, LACC1, LAG3, LAMA5, LDLRAD3, LGALS2, LGALSL, LILRB3, LILRB4, LILRB5, LIMA1, LMNA, LMO2, LMTK2, LONRF1, LPAR6, LPCAT1, LPIN3, LPP, LPXN, LRMDA, LRP6, LRRC1, LRRC18, LRRC25, LRRCC1, LRRK2, LSM6, LST1, LYRM4, LYSMD2, LYST, LYVE1, MAFB, MAP2K6, MAP3K4, MAP7, MAP9, MARCKSL1, MARVELD3, MATK, MCOLN2, ME1, MEF2C, MICAL2, MIIP, MMP25, MNS1, MPEG1, MPRIP, MRC1, MRC2, MS4A4A, MS4A4E, MS4A6A, MS4A7, MSLN, MSRB3, MTERF2, MVB12B, MXRA7, MYCL, MYEF2, MYL6B, MYLK, MYO3B, MYO6, MYO7B, MYO9A, MYZAP, MZT2A, NAA40, NAAA, NAALADL1, NAGS, NAV1, NBEAL2, NBPF3, NCALD, NCAM1, NCF2, NCKAP5, NCOA7, NCOR2, NDFIP2, NEDD9, NEGR1, NET1, NETO2, NKG7, NLRC3, NLRC5, NME7, NPAS2, NPL, NRP1, NSMCE1, NUBPL, NUDT17, NUP214, ODC1, OLFM1, OMD, OPN3, OSBP2, P2RY13, P3H2, PADI2, PADI4, PAK3, PAK6, PALLD, PAM, PANX2, PAPSS2, PATJ, PAWR, PBX1, PBXIP1, PCBP4, PCK2, PDE1C, PDE4B, PDE4DIP, PDE8B, PDLIM7, PELI1, PELI2, PGAP1, PHACTR1, PIF1, PIGZ, PIK3CB, PILRA, PIM2, PIP4K2A, PKP2, PKP4, PLAAT3, PLAC8, PLAGL1, PLCD1, PLCD3, PLD4, PLEKHA2, PLEKHA5, PLEKHG4B, PLEKHM3, PLEKHN1, PLPP1, PLPP3, PLSCR1, PLTP, PNMA1, POLA2, POLB, PPARA, PPIC, PPM1H, PPM1J, PPP1R12B, PPP1R3G, PPP4R4, PPT1, PPY, PRAM1, PRELID2, PREX2, PRKCA, PRKCD, PRKCZ, PROC, PROCR, PRR7, PSMB9, PSTPIP2, PTAFR, PTCD2, PTGDR2, PTGER2, PTGIR, PTGS2, PTK2, PTK7, PUS10, PXYLP1, QPRT, QTGAL, RAB11FIP4, RAB15, RAB20, RAB29, RAB30, RAB32, RAB3IP, RAB7B, RAC3, RAMP1, RASAL2, RASGRP1, RASGRP3, RASL11A, RB1, RBP7, RCBTB2, RCN2, REEP3, REPIN1, RETN, RGCC, RGS10, RGS3, RHEX, RHOD, RIGI, RNASE1, RND1, RNF125, RNF130, RNF213, RNF8, RNFT2, ROBO1, ROGDI, ROR1, RTN1, RUBCNL, S100A13, S100A4, S100A8, S100B, SAMD12, SAMD9L, SCARF1, SCN1B, SCN7A, SDC3, SDK1, SECTM1, SELPLG, SERPINA1, SERPINB9, SERPINF1, SERPINF2, SEZ6L, SFT2D2, SH3BP5, SH3RF2, SHE, SHISA4, SHTN1, SIGLEC10, SIRPA, SLAMF7, SLC11A1, SLC15A3, SLC16A9, SLC1A5, SLC22A23, SLC24A4, SLC25A12, SLC25A4, SLC2A1, SLC2A6, SLC35E4, SLC46A3, SLC66A1, SLC7A8, SLC9A9, SLCO2B1, SLCO5A1, SLFN14, SMAP2, SMARCA1, SMO, SMPD3, SMPDL3B, SNCA, SNTB2, SNX18, SNX21, SNX22, SNX3, SORL1, SOWAHA, SOX4, SP1, SPAG17, SPATS2, SPIB, SPNS1, SRGAP1, SRPK1, SRPX2, SSPN, ST3GAL2, ST3GAL5, STAB1, STAC3, STARD10, STING1, STK17A, STK32C, STON2, STRBP, STX3, SULT1B1, TACSTD2, TAGAP, TAP1, TAP2, TAPBP, TBC1D10C, TBX19, TC2N, TCAF2, TCF4, TDRD10, TENT5A, TFEC, THBD, THEM4, THRB, TIFAB, TJP2, TLCD5, TLR10, TLR4, TLR5, TLR7, TMCC3, TMEM132E, TMEM14A, TMEM229B, TMEM238, TMEM25, TMEM260, TMEM263, TMEM71, TMEM8B, TNFSF11, TNFSF12, TNK1, TNRC6C, TOX, TP53RK, TPD52, TPM1, TRAF3IP3, TRIB2, TRIM32, TRIP6, TRPC6, TSHZ3, TSPAN13, TSPAN15, TSPAN2, TSPAN33, TSPAN6, TTLL7, TUBB6, TXN, TYROBP, UBL7, UCP2, UPK1B, USP31, USP45, UTS2, VAC14, VAV3, VCL, VCPIP1, VDR, VEGFB, VMO1, VSIG4, WASF3, WDFY4, WNT5A, XAF1, XCL2, XCR1, ZBED3, ZBTB18, ZEB1, ZEB2, ZFP36L2, ZFYVE28, ZMYND15, ZNF334, ZNF366, ZNF395, ZNF462, ZNF608, ZNF662, ZNF711

Column: 13578_2021_613_MOESM9_ESM.xlsx-Table_S8-Unnamed_1
Caption: were expressed at high levels in CD4+ T cells (Fig. 7g and Additional file **9**)  Additional file 9: Table S8. List of differential genes in subtypes of T cells
Genes (513): ABI3, ABLIM1, ABTB3, ACP5, ACTN1, ADAM12, ADAM19, ADAP1, ADGRG1, ADGRG5, ADI1, ADRB1, ADTRP, AGPAT2, AGTRAP, AKAP5, AKTIP, ALOX5AP, ANK1, ANK3, ANKRD35, AOAH, AP1S3, AP3M2, APBA2, APMAP, APOBEC3C, APOBEC3G, APOBEC3H, APP, AQP3, ARAP2, ARHGAP18, ARHGAP26, ARHGAP5, ARHGAP9, ARID5B, ARK2C, ARRDC3, ARSD, ASCL2, ATP10D, ATP8A1, B3GALT2, BACH2, BCAS4, BCL2, BEX2, BEX3, BEX5, BLK, BMF, C12orf75, C1orf21, CA2, CACNA2D4, CASP10, CASP7, CCL20, CCL3, CCL3L3, CCL4, CCL4L2, CCL5, CCR2, CCR6, CCR7, CD101, CD160, CD2, CD244, CD28, CD38, CD4, CD40LG, CD55, CD63, CD74, CD79B, CD8A, CD8B, CD9, CDKL1, CDKN2A, CDKN3, CEACAM1, CEBPD, CENPF, CEP78, CES1, CFAP36, CFH, CHD7, CHI3L2, CHN2, CHST12, CHST2, CHSY1, CISH, CITED4, CKAP2, CLEC2B, CLIC3, CLSTN3, CLU, CMC1, CMTM6, CMTM8, COLGALT2, COLQ, COTL1, CREM, CRIM1, CRTAM, CRYBG3, CST7, CTSH, CTSW, CX3CR1, CXCR3, CXXC5, CYLD, CYRIA, CYSLTR1, CYTH3, CYTH4, DAPK2, DENND1B, DGCR8, DGKQ, DNAI3, DPF3, DPP4, DPYSL2, DTHD1, DUSP16, DUSP2, DUSP4, DUSP5, DUSP6, DYRK1B, DZIP3, EDA, ENPP4, EOMES, EPHX2, F2R, FABP5, FAM13A, FAM171A1, FAM184A, FAM8A1, FANK1, FASLG, FBLN7, FBXL8, FBXO30, FBXO32, FCGR3A, FCRL6, FGFBP2, FGR, FHIT, FHL1, FLT3LG, FMN1, FOXD1, FOXP3, FRMD4B, FRMPD3, FURIN, FXYD1, GABARAPL1, GAS6, GCSAM, GGA1, GGA2, GNA15, GNLY, GNPDA1, GOLIM4, GPR146, GPR18, GPR68, GSTP1, GZMA, GZMB, GZMH, GZMK, GZMM, H2AC25, H2BC26, HAPLN3, HCST, HELLS, HERC1, HES6, HIP1, HLA-DMA, HLA-DMB, HLA-DOA, HLA-DPA1, HLA-DPB1, HLA-DQA1, HLA-DQA2, HLA-DQB1, HLA-DRA, HLA-DRB1, HLA-DRB5, HOPX, HPGD, HRH2, HSBP1L1, HYI, ICA1, ICAM2, IDH2, IER3, IER5L, IFNG, IFNL1, IGF1R, IGFBP3, IGFBP4, IKZF3, IKZF4, IL17RE, IL18R1, IL18RAP, IL1R1, IL23A, IL23R, IL26, IL2RA, IL2RB, IL4I1, IL6R, IL7R, INF2, INSIG1, IRF4, IRS2, ITGA1, ITGA6, ITGAL, ITGAX, ITM2A, ITM2C, JAG2, JAKMIP1, JAKMIP2, JUN, KATNAL1, KDSR, KIAA1671, KIF11, KIF21A, KIF5C, KIR2DL3, KIR2DL4, KIR3DL1, KIR3DL2, KIT, KLF2, KLRB1, KLRC2, KLRC3, KLRC4, KLRC4-KLRK1, KLRD1, KLRK1, L1CAM, LAG3, LAPTM4B, LASP1, LDHB, LEF1, LGALS1, LGALS3BP, LIF, LILRB1, LPAR6, LRRN3, LSP1, LST1, LTA, LTB, LTK, LYST, MAF, MAL, MAMLD1, MAP1A, MAP3K1, MAPK1, MAST4, MATCAP1, MATK, MATN2, MB21D2, MCOLN2, MCTP1, ME1, MEF2D, MEOX1, METRN, METRNL, MS4A1, MSC, MSMO1, MT1E, MT1F, MT2A, MXRA7, MYC, MYO6, NAA40, NCR1, NCR3, NEFL, NFKBIZ, NIN, NINJ2, NKG7, NKX2-3, NMUR1, NOSIP, NPDC1, NR1D1, NR3C2, NR4A2, NRIP1, NSG1, NUSAP1, OASL, OSM, P2RY14, PATL2, PCDH9, PDGFD, PDIA5, PDLIM1, PECAM1, PEG10, PGAP1, PHACTR2, PHLDA2, PIF1, PIK3AP1, PIM1, PIM2, PLA2G2C, PLAAT3, PLAAT4, PLAC8, PLCG2, PLEK, PLEKHF1, PLEKHO2, PLXDC1, PON2, PPP1R16B, PPP2R2B, PRDM1, PRKACB, PRKAR1B, PRKCA, PRR5L, PRSS23, PRSS35, PTGDR, PTGER2, PTMS, PTPN13, PTTG1, PYHIN1, RAB27A, RAB27B, RAB37, RALGPS2, RASGEF1A, RCAN2, RCAN3, RESF1, RGS1, RGS16, RGS3, RGS9, RHOB, RIC3, RIPOR2, RNF157, RNF207, RORC, RPL39L, RPLP0, RRS1, RTKN2, RUNX2, RUNX3, RXRA, S1PR1, SAMD12, SAMD3, SAP30, SASH3, SATB1, SCRN1, SELL, SERINC5, SESN3, SETBP1, SETD7, SGK1, SH2D1A, SH3YL1, SLA2, SLAMF1, SLAMF6, SLAMF7, SLAMF8, SLC16A10, SLC39A8, SLC40A1, SLC4A10, SLC4A7, SLC5A3, SLF1, SMC4, SMPD3, SMURF2, SNX18, SNX9, SOCS1, SOCS2, SOCS3, SPART, SPECC1, SPINT2, SPOCK2, SPRY2, SRGN, SRPX, STARD3NL, STARD9, STK17A, STK39, STOM, STYK1, SVIL, SYNGR1, SYT11, SYTL3, TAMALIN, TBCD, TBX21, TENT5C, TESC, TESPA1, TGFBR3L, THEM4, TIAM1, TIGAR, TIGIT, TLE1, TMEM123, TMEM177, TMIGD2, TNFRSF18, TNFRSF25, TNFRSF4, TNFSF13B, TNIP3, TOGARAM2, TOX, TOX2, TP53I11, TPBG, TPRG1, TRABD2A, TRADD, TRAT1, TRIQK, TSEN54, TSHZ2, TSPAN15, TSPAN18, TTC24, TTC38, TXK, USP13, USP28, VANGL1, VCAM1, VNN2, VPS18, WIPI1, XBP1, XCL1, XCL2, YBX3, YPEL1, ZBP1, ZBTB16, ZBTB18, ZBTB38, ZC2HC1A, ZEB2, ZFYVE9, ZNF462, ZNF484, ZNF683, ZNF821

Column: 13578_2021_613_MOESM7_ESM.xlsx-Table_S6-Unnamed_1
Caption: We identified **7**  Additional file 7: Table S6. List of differential genes in subtypes of macrophages
Genes (1013): A2M, ABCA1, ABCB1, ABCC5, ABCD2, ABCG1, ABCG2, ABHD12, ABLIM1, ABLIM3, ACAP1, ACP2, ACP5, ACSL1, ACSL6, ACSM5, ACVR1C, ADAM12, ADAMTS2, ADGRG1, ADGRG5, ADIRF, ADORA3, AIFM2, AK1, AKAP5, ALCAM, ALDH1A1, ALDH2, ALDH4A1, ALDH5A1, ALOX5AP, AMDHD2, ANGPTL4, ANK2, ANK3, ANKRD29, ANO9, ANP32B, ANP32E, ANXA2R, ANXA4, AP1B1, AP2A2, APBA2, APOBEC3A, APOC1, APOE, APPL2, AQP3, ARHGEF10, ARHGEF3, ARK2C, ARL4C, ARMC9, ASAH1, ASGR1, ASPM, ATAD2, ATAD5, ATP2A3, ATP6V0D2, ATP8B2, B3GALT2, B3GNT2, B3GNT7, BARD1, BASP1, BBS5, BCAS4, BCAT1, BCL11B, BCL2L1, BEX2, BICDL1, BIRC5, BLVRB, BMP2, BMP2K, BNC2, BRCA1, BRCA2, BST1, BTG2, BUB3, C12orf75, C1QA, C1QB, C1QC, C1S, C1orf21, C2, C3, C4BPB, CABLES1, CALM3, CALU, CAMK4, CAPG, CAPN12, CARD11, CARD14, CARHSP1, CASP8AP2, CAV1, CBX5, CCDC102A, CCDC106, CCDC141, CCDC50, CCDC80, CCDC88C, CCDC89, CCL13, CCL18, CCL2, CCL28, CCL3, CCL4, CCL5, CCND1, CCND2, CCR4, CCR6, CCR7, CD160, CD163, CD163L1, CD1C, CD1D, CD1E, CD2, CD200R1, CD209, CD22, CD247, CD27, CD276, CD28, CD300E, CD36, CD3D, CD3E, CD3G, CD40LG, CD5, CD52, CD59, CD6, CD68, CD69, CD7, CD74, CD83, CD8A, CD8B, CD9, CD93, CD96, CDC14B, CDK1, CDKN2A, CDKN3, CELSR1, CENPE, CENPF, CENPK, CENPM, CENPU, CENPW, CEP55, CERS4, CFD, CHRNB4, CHST13, CHST15, CHST7, CIPC, CISH, CKAP2, CKLF, CKS1B, CKS2, CLEC10A, CLEC2D, CLIC3, CLIC4, CLIC5, CLIP4, CLN6, CLNK, CLSPN, CLSTN3, CMBL, CMKLR1, CNR2, CNRIP1, COLEC12, COLGALT2, COXFA4L3, CPNE7, CPVL, CR1, CREG1, CRHBP, CRIM1, CRIP1, CRYBB1, CSGALNACT1, CST3, CST7, CTSB, CTSD, CTSL, CTSW, CX3CR1, CXCL12, CXCR3, CXCR4, CXCR6, CYFIP1, CYFIP2, CYP19A1, CYP1B1, CYP27A1, CYP4F22, CYTIP, DAB2, DACT1, DAPK2, DCK, DCN, DCSTAMP, DCTPP1, DEK, DENND2D, DENND4C, DEXI, DHDH, DHFR, DHRS3, DLGAP1, DMTN, DNAJC25, DNAJC5B, DNAJC9, DNASE2, DNMT1, DOCK4, DOCK5, DOCK6, DOCK9, DPP4, DRAM1, DRC2, DST, DTHD1, DTX3, DTYMK, DUOX1, DUSP6, DUT, EDNRB, EEF1B2, EEIG1, EEPD1, EGFL7, ELL2, ELOVL6, EMP1, ENHO, ENOSF1, ENPP2, ENPP4, ENTPD1, EOMES, EPAS1, EPB41L1, EPDR1, EPHA4, EPHX1, EPHX2, EPS8L2, ESCO2, ESR2, ETS1, EVA1C, EVC, EYA2, F2R, FAAH2, FABP3, FABP4, FABP5, FAH, FAM111A, FAM111B, FAM117A, FAM169A, FAM171A1, FAM174B, FAM20C, FAM241B, FAM89A, FASLG, FBLN5, FBLN7, FBXL16, FBXO2, FBXO32, FCER1A, FCGBP, FCGR2B, FCGR3A, FCMR, FCN1, FCRL3, FCRL6, FEN1, FERRY3, FEZ1, FGF13, FGFBP2, FGL2, FMNL2, FN1, FNIP2, FOLR2, FPR1, FRMD4A, FSCN1, FTL, FUCA1, FXYD6, GALM, GAPT, GAS2L3, GATA3, GBA1, GCH1, GCLM, GDF11, GDF15, GFI1, GGCT, GLMP, GLUL, GM2A, GMNN, GNB5, GNG11, GNG12, GNLY, GNPDA1, GOLGA8B, GP5, GPAT3, GPER1, GPM6B, GPNMB, GPR171, GPR174, GPR183, GPR34, GPR68, GPR85, GPRASP3, GPX3, GRAMD4, GRAP2, GREB1, GSDMA, GSDME, GSN, GSTM4, GTF2IRD1, GYPC, GZMA, GZMB, GZMH, GZMK, GZMM, H1-2, H1-3, H2AX, H2AZ1, H2AZ2, H4C3, HACD4, HAMP, HCST, HDAC9, HELB, HELLS, HES1, HHIPL1, HIP1R, HLA-DMA, HLA-DPA1, HLA-DPB1, HLA-DQA1, HLA-DQA2, HLA-DQB1, HLA-DRA, HLA-DRB1, HLA-DRB5, HMGB1, HMGB2, HMGN2, HMMR, HMOX1, HOPX, HOXB5, HOXB6, HOXB7, HOXB8, HPF1, HPGDS, HRH1, HS3ST2, HSD17B14, HSD3B7, HSF4, HTRA4, ICOS, IDH1, IDH2, IFI27, IFI44L, IFIT2, IFIT3, IFITM1, IFITM10, IFITM2, IFITM3, IFNG, IFT25, IGF1, IGF2BP3, IGFBP3, IGFBP4, IGSF6, IKZF2, IKZF3, IL18RAP, IL23R, IL2RA, IL2RB, IL2RG, IL32, IL6ST, IL7R, IMPA2, INPP4B, ISG20, ITGA1, ITGA3, ITGA4, ITGA9, ITGB5, ITK, ITLN1, ITM2A, ITM2C, ITPR3, ITSN1, JAKMIP1, JAKMIP2, JAML, KCNA3, KCNJ5, KCNK12, KCNMA1, KDF1, KIAA1671, KIF11, KIF19, KIF20B, KIF21A, KIF5C, KIR2DL3, KIR3DL2, KITLG, KLF12, KLHDC8B, KLRB1, KLRC1, KLRC2, KLRC3, KLRC4, KLRD1, KLRF1, KLRG1, KLRK1, KNL1, KPNA2, LACC1, LAG3, LAIR2, LAMP1, LAT, LAX1, LBH, LCK, LDHB, LEF1, LGALS2, LGI2, LGMN, LHFPL2, LILRB1, LILRB5, LIMD2, LIPA, LIPC, LLGL2, LMNB1, LMTK1, LONRF3, LRFN3, LRP12, LRRC2, LRRC39, LSP1, LSR, LTA, LTA4H, LTB, LTK, LY9, LYPD2, LYST, LYVE1, LYZ, LZTS1, MAD2L1, MAF, MAGEE1, MAL, MALL, MAMDC2, MAN1C1, MAP9, MAPK13, MARCO, MATK, MCM3, MCM4, MCM5, MCM6, MCM7, MCOLN1, MCTP2, MDGA1, ME1, ME2, MEGF10, MERTK, MFHAS1, MGAT4A, MGLL, MITF, MKI67, MLLT3, MMD, MMP19, MNDA, MORN3, MPEG1, MPP1, MPPED2, MRO, MS4A1, MSC, MT1G, MTSS1, MTUS1, MX2, MXRA7, MYBL1, MYO6, MYO7A, MZB1, MZT2A, MZT2B, NADK, NAGLU, NASP, NCALD, NCAM1, NCEH1, NCF1, NCOR2, NCR1, NCR3, NDFIP2, NECTIN3, NELL2, NEO1, NEURL2, NIBAN1, NINJ1, NKG7, NLRC3, NMT2, NMUR1, NOL3, NPC1, NPL, NPTXR, NQO1, NR1H3, NRP1, NRP2, NSG1, NUCB2, NUCKS1, NUDT1, NUGGC, NUPR1, NUSAP1, OAS1, OAS3, OAZ3, OBSCN, OCIAD2, OLR1, OPTN, OSGIN1, OTOA, OTUD7A, OTUD7B, OXNAD1, P2RX7, P2RY1, P2RY10, P2RY8, PAFAH2, PAICS, PALS1, PAPSS2, PARP1, PATJ, PATL2, PBX4, PC, PCBP4, PCLAF, PCNA, PDCD1, PDGFD, PEPD, PER3, PERP, PEX11G, PGBD1, PGLYRP2, PHACTR1, PHLDB2, PI4K2A, PIK3IP1, PIM2, PIR, PITHD1, PKD2L1, PKIB, PLA2G15, PLA2G7, PLA2R1, PLAC8, PLAU, PLCG1, PLCH2, PLD1, PLD3, PLD6, PLEKHF1, PLIN2, PLPP3, PLTP, PLXDC1, PLXND1, PMFBP1, PMP22, POU5F1B, PPA1, PPARG, PPIC, PPP1R14C, PPP1R16B, PPP2R2B, PRC1, PRELID3A, PRF1, PRKCH, PRKCQ, PRLR, PRNP, PRR5, PRR5L, PRR7, PRSS35, PSAP, PSIP1, PTCH1, PTCRA, PTGDR, PTPN4, PTPRCAP, PTPRE, PTPRM, PTTG1, PYGL, PYHIN1, RAB11FIP1, RAB11FIP4, RAB20, RAB37, RAB3IL1, RAB3IP, RAB42, RAB6B, RAD21, RAD51AP1, RANBP1, RARRES1, RASGEF1A, RASGRF2, RASGRP1, RASGRP3, RASL10A, RBBP7, RBP1, RBP4, RBP7, RCBTB2, RCN3, RENBP, RETN, RFLNB, RGCC, RGL1, RGL3, RGL4, RGS1, RGS10, RGS18, RGS2, RGS9, RHBDD3, RHOF, RHOH, RHOU, RIMS3, RIPOR2, RLN2, RNASE1, RNASE2, RND3, RNF141, RNF150, RNF157, RNF207, RORA, RORC, RPA3, RPL26, RPL5, RPS18, RPS23, RPS3, RPS4X, RPS6KA2, RRAGD, RRAS2, RRM1, RRM2, RTL10, RUNX3, S100A8, S100A9, S1PR1, S1PR5, SAMD3, SAMD4A, SBK1, SCAMP5, SCARB1, SCARB2, SCIN, SCML4, SDC3, SDS, SDSL, SECTM1, SELENOP, SELL, SERPINA1, SFMBT2, SGK1, SGMS1, SGO2, SGPL1, SGTB, SH2D1A, SH2D1B, SH2D2A, SH2D3A, SH3GL1, SHB, SHCBP1, SHISAL2A, SIDT1, SIDT2, SIGLEC1, SIRPG, SIT1, SIVA1, SKA2, SKAP1, SLA2, SLAIN1, SLAMF1, SLAMF6, SLBP, SLC11A1, SLC14A1, SLC18B1, SLC1A3, SLC22A23, SLC23A2, SLC25A34, SLC26A11, SLC2A1, SLC2A5, SLC2A8, SLC35F6, SLC36A1, SLC38A1, SLC38A5, SLC38A6, SLC38A7, SLC40A1, SLC44A2, SLC46A1, SLC48A1, SLC4A10, SLC4A4, SLC7A11, SLC7A8, SLCO2B1, SLFN12L, SMC2, SMC3, SMC4, SMKR1, SMPDL3A, SNRNP25, SNTA1, SNX24, SNX8, SOCS1, SOCS2, SOD2, SORBS3, SORL1, SPARC, SPINK6, SPINT2, SPIRE1, SPOCK2, SPON1, SPP1, SPRY1, SPTBN5, SPTLC3, SQLE, SSRP1, ST8SIA1, ST8SIA6, STAB1, STARD13, STAT4, STK10, STK17A, STMN1, STXBP2, SUCNR1, SULT1A1, SULT1C2, SV2B, SYNE2, SYTL1, SYTL2, TACC3, TBC1D1, TBC1D10C, TBC1D2, TBX1, TBX21, TC2N, TCAF2, TCEAL9, TCF7, TCN2, TDP2, TECTA, TENM1, TENT5C, TESK2, TESPA1, TEX14, TFAP2C, TFCP2L1, TFDP1, TGFB2, TGFBR3, TGFBR3L, TGM2, THEMIS, TIGIT, TK1, TLR2, TM4SF19, TMEM106C, TMEM204, TMEM37, TMEM47, TMIGD2, TMIGD3, TMPO, TMT1A, TMT1B, TNFAIP2, TNFRSF11A, TNFRSF18, TNFRSF21, TNFRSF25, TNFRSF4, TNFSF10, TNFSF14, TNIK, TNRC6C, TNS1, TNS3, TOP2A, TOX, TOX2, TPX2, TRAF1, TRAT1, TREM2, TREML1, TRIM47, TSHZ2, TSPAN13, TSPAN14, TSPAN18, TSPAN4, TSPAN5, TTC16, TTC22, TTC39B, TTC9, TTN, TTYH3, TUBA1B, TUBA4A, TUBB, TUBB2A, TUBB4B, TWF1, TXK, TXNIP, TYMS, UAP1L1, UBASH3A, UBE2C, UBE2S, UCP2, UGCG, UHRF1, USP1, VAT1, VCAM1, VCAN, VEGFB, VSIG4, VSIR, VWA5A, VXN, XCL1, XCL2, YES1, YPEL1, ZAP70, ZBP1, ZBTB16, ZC3H12C, ZCCHC18, ZEB1, ZFP36L2, ZFYVE26, ZFYVE28, ZFYVE9, ZNF114, ZNF358, ZNF507, ZNF683, ZNF80, ZNF827, ZNF831, ZWINT

Column: 13578_2021_613_MOESM10_ESM.xlsx-Table_S9-Unnamed_1
Caption: 13, which was another activating marker for mast cells (Fig. 7i and Additional file **10**)  Additional file 10: Table S9. List of differential genes in subtypes of mast cells
Genes (319): ABHD5, ACTR2, ADAM8, ADD3, ADGRE5, AFTPH, AGO4, AGTPBP1, AKAP12, AKR1C3, ALMS1, ALOX5AP, APAF1, APOBEC3A, ARRDC3, ATM, ATP10D, ATP8B4, AZI2, BASP1, BAZ2B, BIN2, BIRC2, BIRC3, BIRC6, BTG1, BTG2, C5AR2, C6orf62, CA8, CACNG6, CACNG8, CALB2, CAP1, CASP3, CAVIN2, CCDC126, CCDC88B, CCNA1, CCND3, CCNL1, CCR2, CCR3, CD200R1, CD244, CD52, CD55, CD69, CD99, CDC42SE1, CDC42SE2, CDC5L, CEBPA, CEBPB, CFD, CHD2, CHD7, CHST11, CKAP4, CLC, CLINT1, CLK1, CORO1A, CR1, CREBBP, CREBRF, CRIM1, CRISPLD2, CSF2RB, CTSG, CXCL8, CXCR1, CXCR2, CXCR4, CYB5R4, CYLD, CYTIP, DCN, DDX17, DDX5, DGKD, DUSP1, DUSP6, EDEM3, EGR1, EIF4G2, EPAS1, EPB41, ETS1, EVI2B, FAM117A, FBXO11, FCER1A, FCER1G, FMNL1, FNBP1L, FNDC3B, FOXN2, FOXO1, FRY, GAB2, GABPB1, GALNT10, GATA2, GCSAML, GK5, GMCL1, GNA13, GNAQ, GNG2, GON4L, GPAT3, GPATCH2L, GPR183, GRPEL2, HDC, HELB, HELZ2, HEXIM1, HGF, HK3, HLA-A, HLA-E, HLX, HPGD, HPGDS, HPS3, HSH2D, IDS, IER2, IER5, IKZF2, IL17RA, IL3RA, IL4, INPP5A, IRF1, IRF2BP2, ITGB8, ITPRID2, JADE1, JAK1, JAK2, JAML, KAT6A, KDM5A, KDM7A, KIT, KLF2, KLF5, KLF6, KLHL24, KMT2A, KMT2C, LFNG, LGALS3, LIMD2, LPCAT2, LPGAT1, MAF, MAP3K1, MAPK14, MAX, MBNL1, MBOAT2, MDM4, MED13L, MEGF6, MEX3C, MMP25, MNDA, MPZL3, MS4A3, MXD1, MYH9, MYO1F, NABP1, NAMPT, NBPF14, NBR1, NCF1, NCOA3, NCOR1, NFE2, NFIL3, NHERF1, NHSL2, NICOL1, NLK, NLRC3, NLRC5, NLRP1, NLRP12, NLRP3, NSD3, OGA, OGFRL1, OLIG1, OSBPL11, OSBPL1A, OSM, PADI4, PAG1, PAPOLA, PAPSS1, PCNX1, PDLIM5, PEBP1, PELI2, PGD, PHF12, PHIP, PICALM, PIM1, PLD3, PLEKHA2, PNPLA2, PNRC1, PNRC2, PPM1K, PPP1R12A, PPP1R21, PREX1, PRNP, PTP4A2, RAB27A, RAB31, RAB3D, RAD21, RALGAPA2, RANBP2, RASGRP3, RB1CC1, RBM12, RCHY1, RCSD1, RELA, REPS1, RESF1, RFLNB, RGS13, RGS18, RGS2, RHOB, RICTOR, RIPOR2, RNF103, RNF24, RPL10, RPS4X, RSRP1, RUNX1, S100A4, S1PR1, SCCPDH, SCGB3A2, SELL, SELPLG, SEMA3C, SERPINB1, SETD2, SLC2A3, SLC7A8, SMAD1, SMAD5, SMCHD1, SMPD4, SNX20, SOCS1, SORL1, SOS2, SP110, SSX2IP, STK17B, STX7, SUN2, TAFA2, TATDN2, TBL1X, TCN1, TCP11L2, TET2, THSD7A, TLE4, TMEM131, TMEM154, TMEM164, TMPO, TMX4, TNPO1, TOB1, TP53INP1, TPSAB1, TPSB2, TRAF3IP3, TRAT1, TRIM33, TRIM64B, TSPYL1, TTLL7, TUBA4A, UBE4A, UBQLN2, UBR2, USF3, USP15, USP3, UTRN, VCAN, VCPIP1, VIM, VPS13B, VPS53, WWP1, ZFAND5, ZFP36, ZFYVE16, ZNF644, ZSCAN29
